Paper: PMC7515980
Gene lists read by software from the paper's tables and supplementary files (Rummagene). Names were converted to human gene symbols, whatever the organism studied; row order is not kept.

Column: main.nxml--Gene_ID
Caption: immune DEGs were identified to significantly predict the survival for patients with colon cancer (**Table 1**)  The 42 DEGs Found to Be Significant in Overall Survival from Colon Cancer (as Identified from TCGA)AC011462.1APOECALB1CCNA1CILPCTAG2CX3CL1EPHB6GJA3GPR83HAMPHIST1H3AHOXC13HOXD10INSL4IRX4ISM2KCNJ5KCNT1MAGEA10MYH7BNEUROD2NFATC1OSR1PAGE1PKD2L1PNLDC1PRSS48RAMP1S100A12SFRP2SLC11A1SLC6A15SLC7A10SPINK4TMIGD3TNNT1TRIB2VAX1WIPF3WNT3AZFR2
Genes (41): VAX1, CX3CL1, S100A12, SLC7A10, NFATC1, MAGEA10, TMIGD3, INSL4, HOXD10, CALB1, TNNT1, IRX4, SLC6A15, HAMP, NEUROD2, KCNJ5, CILP, PRSS48, PAGE1, SPINK4, WIPF3, CTAG2, EPHB6, WNT3A, GPR83, RAMP1, GJA3, OSR1, SFRP2, SLC11A1, PNLDC1, H3C1, CCNA1, HOXC13, TRIB2, PKD2L1, ISM2, KCNT1, APOE, ZFR2, MYH7B
